Paper: PMC8929052
Gene lists read by software from the paper's tables and supplementary files (Rummagene). Names were converted to human gene symbols, whatever the organism studied; row order is not kept.

Column: cimb-43-00133.nxml--Target
Caption: is the uppermost target with the greatest degree value (11) among 12 signaling pathways (**Table 5**)  The degree value of 28 targets in STBPPARGFABP4CYP17A1GAPDHPDK1CNR1ADORA2BTHRAPLA2G1BGPER1GLI1ADORA1ADCY10PHLPP1
Genes (14): ADORA2A AKT1 CDC42 ESR1 ESR2 FABP3 FGF1 FGF2 IL6 NR1H3 PPARA PPARD PRKCA VEGFA

Column: cimb-43-00133.nxml--Target_1
Genes (14): ADCY10 ADORA1 ADORA2B CNR1 CYP17A1 FABP4 GAPDH GLI1 GPER1 PDK1 PHLPP1 PLA2G1B PPARG THRA
